Paper: PMC6082350
Gene lists read by software from the paper's tables and supplementary files (Rummagene). Names were converted to human gene symbols, whatever the organism studied; row order is not kept.

Column: ott-11-4525.nxml--Antigen
Caption: Expression of PTEN, IGF-1R, MUC4, EGFR, HER3 (Figure 1F), and HER4 was assessed immunohistochemically. **Table 2**  Detailed information on immunohistochemical proceduresPTENIGF-1RβMUC4HER3HER4EGFR
Genes (5): EGFR, ERBB3, ERBB4, MUC4, PTEN
